Paper: PMC7426269
Source: Rummagene, which extracts columns of genes from supplementary tables. Genes are given as human symbols even where the study used another organism, and not in the table's order.

Column: 41598_2020_Article_70687.nxml--Symbol
Caption: compared with controls, independent of year and covarying for age and sex. In bvFTD, **2**  Proteins that were significantly altered in ALS compared to controlsMYH2CTSHAPOL1IGHG1IKGCCKMEFEMP1C7CRTAC1COMPSHBGGSNFBLN1HSPG2
Genes (12): FBLN1 EFEMP1 MYH2 CTSH COMP SHBG GSN CKM APOL1 HSPG2 CRTAC1 C7
